Paper: PMC8218788
Gene lists read by software from the paper's tables and supplementary files (Rummagene). Names were converted to human gene symbols, whatever the organism studied; row order is not kept.

Column: v1.xml-Table_1-Gene
Genes (15): SAT2, FBXO15, CARD14, PDP2, SPINK5, MRPL15, ZNRF3, ZNF790, SLC13A3, JMJD7, GALNT18, SIDT2, CDH19, GAK, CHD8
